Gene lists read by software from the paper's tables and supplementary files (Rummagene). Names were converted to human gene symbols, whatever the organism studied; row order is not kept.

Genes (57): OASL, GOSR2, FGD5, ILF3, HMGCR, SCARB1, VEGFA, ARHGAP26, DDX59, RPH3A, CAPN9, CFDP1, IKZF2, MAP3K4, TERT, STRN4, MAP9, IL38, SLC18A1, NME7, LMO7, ZNF652, PLEKHG1, HS2ST1, GNPDA2, PRIM2, CTRB1, LMOD1, CUX2, DRC3, PLEKHA7, AMT, BMP1, ZNF664, GOLPH3L, SLC44A1, CYP2F1, KANK2, ALDH2, ZNF335, CDKN1A, CAMK1D, ANXA11, SERPINH1, NRIP1, PCNX3, NGF, MARK4, PTPN11, NDUFA12, EDEM2, STN1, ILRUN, CXCR4, OSM, RBPMS2, CYP46A1
Column: v1.xml-Table_1-gene

Genes (35): PCNX3, OSM, ANXA11, ZNF664, STRN4, EDEM2, ILRUN, DDX59, ZNF652, NME7, PRIM2, CUX2, SERPINH1, CDKN1A, IKZF2, AMT, MARK4, RBPMS2, CYP2F1, NDUFA12, IL38, RPH3A, HS2ST1, DRC3, KANK2, ALDH2, OASL, SLC18A1, FGD5, CFDP1, GOSR2, CTRB1, ZNF335, LMOD1, CAPN9
Column: v1.xml-Table_2-Nearest_Gene

Genes (51): KANK2, SF3A1, ANKDD1A, SLC1A5, FKRP, VASP, ERP29, ATPAF2, RAB23, TMEM116, GDPD5, NICN1, CFDP1, GNGT2, TRPC4AP, P2RX4, DNTTIP1, EIF6, RBPMS2, PSD4, DRG2, NDUFA12, HNRNPUL1, CAMKK2, LMO4, CD40, CTSK, LPL, CDKN1A, TOM1L2, CKM, OAS1, OASL, CALM3, CCDC92, ACSS2, IPO9, ANXA11, GOSR2, MTFP1, PHOSPHO1, MAD1L1, SIPA1, USP4, PRKD2, ARNT, SREBF1, DDX59, KLC3, TNNC2, CTSS
Column: v1.xml-Table_2-Blood_eQTL_for

Genes (16): PECAM1, FGD5, NME7, CTSS, LMO4, PROCR, THOC5, PLTP, TMEM116, AGT, NEURL2, WFDC3, TRIP4, CCDC92, FKRP, RBM6
Column: v1.xml-Table_2-Adipose_eQTL_for

Genes (24): CTSK, GNGT2, SNRPA, DDX59, KLHDC8B, ANXA11, CAMKK2, KANK2, B9D2, CERS2, DRG2, APEH, CHST6, TRIP4, IFT81, NME7, BLVRB, IKZF2, CTSS, ACAD10, PLTP, MAD1L1, CDKN1A, TMEM116
Column: v1.xml-Table_2-LCL_eQTL_for

Paper: PMC5609485
